Source: Rummagene, which extracts columns of genes from supplementary tables. Genes are given as human symbols even where the study used another organism, and not in the table's order.

Genes (7): SMO PIK3CA AKT1 NF1 NF2 POLR2A TRAF7
Column: 40478_2020_Article_1113.nxml--Mutations_and_allele_frequency

Paper: PMC7789520
